Source: Rummagene, which extracts columns of genes from supplementary tables. Genes are given as human symbols even where the study used another organism, and not in the table's order.

Genes (17): COL1A1 PFKM GAPDH CCN1 CCN2 HK2 SLC2A1 ATP5F1B SPP1 RUNX2 LDHA CAT SDHB SOD2 UQCRC2 NDUFB8 YAP1
Column: research.0602.f1.docx-0-Gene_symbol

Paper: PMC11791006
